Paper: PMC3325368
Source: Rummagene, which extracts columns of genes from supplementary tables. Genes are given as human symbols even where the study used another organism, and not in the table's order.

Column: nihms-266943.nxml--Gene
Caption: the variants on transcription. Significant differences were observed for 5 of the allelic variants (**Table 4**)  Direction of association of selected major (M) versus minor (m) alleles of ABC transporter genes with expression levels in lymphoblastoid cell lines and with lucifierase activities. In four cases, the direction of association of expression level agreed with the reporter assay, e.g., the major allele of SNP rs2071543 was associated with a lower expression level and reporter activityABCA1ABCB3/TAP2ABCB9ABCC10ABCD1ABCD2
Genes (5): ABCA1 ABCB9 ABCC10 ABCD1 ABCD2

Column: NIHMS266943-supplement-2.xls-Population_and_gender_effects-Supplemental_Table_1_Population_and_gender_dependent_expression_of_ABC_genes
Caption: population. Compared to within-population variation, population differences contributed significantly less to the overall variability (**Supplemental Table 1**)
Genes (41): ABCA1 ABCA12 ABCA13 ABCA2 ABCA3 ABCA4 ABCA5 ABCA6 ABCA7 ABCA8 ABCA9 ABCB1 ABCB10 ABCB11 ABCB4 ABCB6 ABCB7 ABCB8 ABCB9 ABCC1 ABCC10 ABCC11 ABCC2 ABCC3 ABCC4 ABCC5 ABCC6 ABCC8 ABCC9 ABCD1 ABCD2 ABCD3 ABCD4 ABCE1 ABCF1 ABCF2 ABCF3 ABCG1 ABCG2 ABCG5 ABCG8
